Paper: PMC5778740
Source: Rummagene, which extracts columns of genes from supplementary tables. Genes are given as human symbols even where the study used another organism, and not in the table's order.

Column: 12864_2018_4450_MOESM1_ESM.xlsx-DMR_combined_summary_collapse_m-Closest_gene
Caption: were collapsed to a non-overlapping set of 62 regions, including 45 hypomethylated regions and **1**  Differentially methylated regions identified by a sliding window analysis. This file contains the genomic coordinates for each genome-wide significant differentially methylated region, with additional information on: a) the number of CpGs within each region; b) whether the DMR was hypomethylated or hypermethylated; c) the P value and FDR q-value for each DMR; d) the closest gene; e) the beta-value difference for the most significant CpG in the region. (XLSX 19 kb)
Genes (40): ACY3, ADGRD1, ALPG, ARL5C, ARMC9, CCDC86, CD93, CFD, CRIP2, CRYL1, DGKG, DOCK6, EIF4A2, EPG5, FAM110D, GPR26, IGSF10, IL17C, KCNG2, KCP, KHDC3L, KIF26A, KIRREL3, LHX6, MTMR9, NUFIP1, OBI1, PIGZ, POM121L12, PON3, RPTOR, SLC2A9, SLC38A4, SLC6A5, SND1, TAMALIN, TTC23, UPK1B, WFDC2, WNT5B
